Paper: PMC11799838
Source: Rummagene, which extracts columns of genes from supplementary tables. Genes are given as human symbols even where the study used another organism, and not in the table's order.

Column: mcr-24-0233_supplementary_table_1_suppst1.csv--Supplementary_Table_1_-_Genes_identified_in_shRNA_screen_of_DIPG10_with_FC_0_75_and_p_0_025
Genes (72): ASH1L, ASXL2, ATAD2B, ATRX, AURKB, BAZ1A, BAZ2B, BOP1, BRD1, BRDT, CARM1, CHAF1B, CHD1, CHD9, CREBBP, DNMT3A, ELP4, EPC1, EZH2, FKBP5, H2AZ1, HDAC2, HDAC5, HDAC6, HDAC7, HDAC8, ING2, ING4, ING5, KAT5, KDM1A, KDM1B, KDM2A, KDM5D, L3MBTL2, MECP2, NSD1, PADI1, PADI4, PBRM1, PHC2, PHC3, PHF20L1, PHF21A, PHF8, POLR2B, PRDM10, PRKAA2, PRKCD, PRMT5, PRMT7, PRMT8, RBBP5, RIOX1, RNF20, RPA3, SATB1, SCMH1, SCML2, SETD1B, SETD4, SETMAR, SIN3B, SMARCA4, SSRP1, SUV39H1, TAF1L, TAF3, TDG, TRIM28, UBE2I, USP22

Column: mcr-24-0233_supplementary_table_2_suppst2.xlsx-Sheet1-Supplementary_Table_2_Genes_with_p_0_05_when_comparing_expression_FC_between_PRMT5_KD_vs_shNULL
Genes (43): ANXA6, ARHGAP22, ARPC1B, BACE2, C1QTNF3, CDH4, CHL1, COL4A1, CPM, CPNE7, CTXND1, DAP, DHRS4, ELP5, ENPP1, GAL3ST4, KDM5C, KIAA0408, KIF1A, KIRREL1, MIOS, MMP14, MRPL36, MYADM, MYO16, NLGN4X, NOD1, PAQR8, PAX3, PIK3R1, PLLP, PRMT5, PUS7, RHBDF2, RNF139, RSBN1L, SOD2, SYVN1, UCN2, VAMP3, XPO7, ZFP3, ZNF182
